Paper: PMC5551566
Source: Rummagene, which extracts columns of genes from supplementary tables. Genes are given as human symbols even where the study used another organism, and not in the table's order.

Column: JEM_20161031.nxml--Gene
Caption: Fisher Scientific. Transcription was analyzed using real-time quantitative PCR on a LightCycler480 (Roche). Primers (**Table 1**)  Primer sequences used for quantitative PCR analysisTBPGAPDHPPIAGPX1GPX3PRDX1SOD2NLRX1
Genes (8): GAPDH, GPX1, GPX3, NLRX1, PPIA, PRDX1, SOD2, TBP
